Gene lists read by software from the paper's tables and supplementary files (Rummagene). Names were converted to human gene symbols, whatever the organism studied; row order is not kept.

Genes (142): MBD2 SELENOW ALDH4A1 TM2D1 CYP3A4 HMBS F8 DECR1 GSTO1 GRIN2A SCNN1B TRH NQO1 SLC45A2 PTGS1 DCN MAP2K1 CXCL8 LAT2 CCND1 USP5 ALDH3A2 GAPDH AIMP1 SET CAT UROD CYP2E1 TXNRD2 B2M A2M ITGAM IRF1 RIOX2 LCN2 FECH HSPA4 HBD CYP1A2 POMC MPO HBA2 TRPA1 MPZL2 MYB GSTM1 ELANE HLA-A CCL2 HAAO ALAD IFNG USP2 HOXD13 TXNRD1 NEDD4L CYP2A6 HMOX1 CALM1 HAO1 PDCD6 ALDH2 SCLY DIO1 IDO1 MMP2 CXCR1 C5AR1 RIGI MVK TACR3 BCHE SULT1A1 SEPHS2 ROBO1 PHGDH PML HPGDS CBS MMD CYP4B1 FDFT1 DSTN TNF SOD2 FANCL HMOX2 HEXIM1 MTF1 TPO ACP5 TYR CHRDL1 ABHD6 PTGS2 MAOA FOS JMJD6 SPTB MCHR1 HMGN4 FDPS CLEC3B ITGB2 SEPHS1 GPX3 ATR VWF NAA50 EGFR HLA-DMA HTR1A NEDD4 INSR PRB4 TGFA AKR1C3 CLU KCNK2 SYK ENTPD1 PPOX AOC3 ZHX2 HBB EPHX1 TP53 CA1 STAT1 PPY HPRT1 DDAH1 GSTP1 GAST EGF NGF CHRNA4 LPO CYP1B1 KIF11 MMP9 GADD45A
Column: pone.0061743.s001.xlsx-Table_S1-Unnamed_2
Caption: Table S1 Transcriptomic data of the proteins directly linked to the selected tobacco constituents (TCs). Table S2 List of tobacco constituents (TCs) found in the major CPI-PPI network (Fig. 1). The solubility of each compound was accessed using the program ALOGPS 2.1. Those compounds with solubility less than 20 g/l were considered lipophilic. Table S3 GO processes present in the main tobacco constituents (TCs)-associated CPI-PPI network (Fig. 1). Table S4 GO processes present in the cluster 1 (Fig. 3A). Table S5 GO processes present in the cluster 2 (Fig. 4A). Table S6 GO processes present in the cluster 3 (Fig. 5A). Table S7 GO processes present in the cluster 4 (Fig. 3B). Table S8 GO processes present in the cluster 5 (Fig. 6A). Table S9 GO processes present in the cluster 6 (Fig. 5B). Table S10 GO processes present in the cluster 7 (Fig. 6B). Table S11 GO processes present in the cluster 8 (Fig. 6C). Table S12 GO processes present in the cluster 9 (Fig. 6D). Table S13 GO processes present in the cluster 10 (S-Fig. 2A). Table S14 GO processes present in the cluster 11 (Fig. 3C). Table S15 GO processes present in the cluster 12 (S-Fig. 2B). Table S16 GO processes present in the cluster 13 (S-Fig. 2C). Table S17 GO processes present in the cluster 14 (S-Fig. 2D). Table S18 GO processes present in the cluster 15 (S-Fig. 2E). Table S19 GO processes present in the cluster 16 (Fig. 3D). Table S20 GO processes present in the cluster 17 (Fig. 5C). Table S21 GO processes present in the cluster 18 (Fig. 4B). Table S22 GO processes present in the cluster 19 (S-Fig. 2F). Table S23 GO processes present in the cluster 20 (Fig. 3E). Table S24 GO processes present in the cluster 21 (Fig. 5D). Table S25 GO processes present in the cluster 22 (S-Fig. 2G).(XLSX)  Click here for additional data file

Paper: PMC3639264
